Paper: PMC7996278
Gene lists read by software from the paper's tables and supplementary files (Rummagene). Names were converted to human gene symbols, whatever the organism studied; row order is not kept.

Column: genes-12-00328.nxml--Unnamed_4
Caption: identified. The human GLYCAM1 is pseudogene. The genes extracted from Ensembl are presented in **Table 1**  The human orthologues of rat genes identified with EnsemblGeneADORA2ABCL3CCL22CCR1CD14CD44CSF2RBEMP1FOSL1*GPR6GPR88HMOX1IL6LCN2LGALS3MCM5OLR1OSMRPTX3RGS9SDC1SERPINE1SPP1
Genes (23): ADORA2A, BCL3, CCL22, CCR1, CD14, CD44, CSF2RB, EMP1, FOSL1, GPR6, GPR88, HMOX1, IL6, LCN2, LGALS3, MCM5, OLR1, OSMR, PTX3, RGS9, SDC1, SERPINE1, SPP1
